Paper: PMC8134035
Gene lists read by software from the paper's tables and supplementary files (Rummagene). Names were converted to human gene symbols, whatever the organism studied; row order is not kept.

Column: mmc2.docx-8-Gene
Caption: Supplementary data 2
Genes (44): P4HA2, PLIN2, CSRP2, STC1, ANXA2, ALDOB, S100A4, FOS, HEXA, PDGFB, SRPX, DDIT4, LOX, DCN, NDRG1, COL5A1, RRAGD, PLAC8, GALK1, KDELR3, ADORA2B, PCK1, CA12, MT1E, PGAM2, FBP1, SLC2A5, IL6, MT2A, STC2, NEDD4L, VLDLR, IGFBP3, DTNA, PGF, ALDOA, PRKCA, GAPDHS, TPD52, ZFP36, SLC2A1, BCAN, GPC3, EFNA3
